Gene lists read by software from the paper's tables and supplementary files (Rummagene). Names were converted to human gene symbols, whatever the organism studied; row order is not kept.

Genes (3): PCSK5, PCSK7, PCSK9
Column: fpubh-12-1446246.nxml-Table_2-Factor

Paper: PMC11464432
